Gene lists read by software from the paper's tables and supplementary files (Rummagene). Names were converted to human gene symbols, whatever the organism studied; row order is not kept.

Genes (26): PLXNA1, MKRN2, HDAC11, GATA2, FBLN2, PPARG, SLC6A6, VGLL4, LSM3, ALDH1L1, IQSEC1, RAB7A, GRIP2, THUMPD3, CAND2, UROC1, WNT7A, CFAP100, EEFSEC, ATG7, IFT122, SLC6A1, SEC13, ATP2B2, SLC41A3, TMCC1
Column: 439_2021_2266_MOESM3_ESM.xlsx-SNV-Gene_Ensembl
Caption: Supplementary file3 Online Resource 3 List of case-specific variants from the whole-genome sequenced affected LH (XLSX 16 KB)

Genes (27): ATG7, TMCC1, SEC13, WNT7A, CFAP100, NUP210, CHST13, FBLN2, THUMPD3, MKRN2, IQSEC1, LSM3, ATP2B2, GATA2, EFCC1, SLC6A6, GRIP2, CHCHD6, EEFSEC, SLC6A1, IFT122, TATDN2, TMEM40, UROC1, VGLL4, TSEN2, SLC41A3
Column: 439_2021_2266_MOESM3_ESM.xlsx-SNV-Gene_NCBI
Caption: Supplementary file3 Online Resource 3 List of case-specific variants from the whole-genome sequenced affected LH (XLSX 16 KB)

Paper: PMC8519925
